Paper: PMC6459983
Gene lists read by software from the paper's tables and supplementary files (Rummagene). Names were converted to human gene symbols, whatever the organism studied; row order is not kept.

Column: Table_1.DOCX-1-Gene
Caption: The clinical and demographic information of the patients and healthy subjects is summarized in **Supplementary Table 1**  Click here for additional data file
Genes (120): ABHD12B ABLIM1 ACTB ANKFY1 ARID1A BCL11A BIN3 CBFA2T3 CCM2 CD2 CD5 CDC42BPB CIMAP1B CLEC2D CMPK2 COPG1 CREG2 CSK CSNK1G3 CTNNA3 CX3CR1 CYRIB DCLK3 DOCK10 EHD4 EIF2AK2 EIF3B EPC1 ETV3 EVL F12 FAM53B FASLG FKBP5 FNBP1 FREM1 FRMD4A FXYD2 GATA3 GIMAP7 GPR15LG HECA HIF1A IFI44L IFIT1 IFIT5 IKZF3 IL2RB INPP4A IRF7 KANSL3 KLF2 LAMP3 LAPTM5 LAX1 LBH LCK LCP1 LDLRAD4 LIME1 LTB LY9 MGAT4A MICAL1 MPZL3 MSS51 MX1 MYOM2 NR1H3 OAS1 OR10T2 OR5AU1 PARP12 PARP14 PLCG1 PLEKHA1 POFUT2 PPM1M PRDX5 PRF1 PRKCQ PRR5L PTDSS1 PTK2B PWWP2B RABGAP1L RANBP9 RCAN3 RNF166 RPS6KA2 RPTOR RSAD2 SBNO2 SCRN1 SESN1 SETD1A SEZ6L SMARCA4 SNAP47 STK17A TBC1D10C TC2N TDRD7 THEMIS TNFRSF1B TNK2 TSPAN4 TSPOAP1 TTC7A UCP2 UPF3A USP18 UTP4 ZAP70 ZFAND3 ZFP36L1 ZFP69 ZNF148 ZNF609 ZNF853

Column: Table_1.DOCX-2-Gene
Caption: The clinical and demographic information of the patients and healthy subjects is summarized in **Supplementary Table 1**  Click here for additional data file
Genes (133): AAK1 ADORA2A AGTRAP AKNA AMACR ANKFY1 ANKRD11 ANKRD13A ARHGEF16 BABAM2 BCL11A C1orf105 CALML3 CD2 CD247 CD300C CDC25B CDKAL1 CEACAM18 CFAP92 CLASRP CMIP COASY CTSZ CUX1 CYRIB DHX9 DLC1 DNAH2 DNM3 DNTT DOCK5 EIF4E3 ELMO1 ERGIC1 ERI1 ETS1 ETV3 FARS2 FASLG FBXO21 FOXK1 FREM1 FYCO1 GALK2 GATA3 GIMAP1 GIMAP4 GIMAP7 GRHL3 GRK6 HIP1 HIVEP3 HLA-E HLA-F IKZF3 IL2RB INPP4A IQSEC1 ITGB2 ITGB7 ITK ITPRIPL2 LCK LIME1 LMO4 LPCAT1 LRRC15 LY9 MAFK MED24 MFSD12 MYOF NADSYN1 NFE2 NIBAN1 NOTCH1 NR1H3 NR4A3 NRXN1 OGA OTULIN PDCD1 PDE2A PDGFRB PIK3CG PIK3R1 PIK3R6 PITPNC1 PPP1R3E PRF1 PTCRA PTDSS1 PTPRN2 RAD51B RAD51D RAPSN RCAN3 RNASE1 ROPN1L RPS6KA2 SAMD3 SBNO2 SEZ6L SH3TC1 SHANK1 SIRPG SLC12A4 SLC16A8 SLC35E3 SLC6A3 SMARCA4 SMTNL2 SORL1 SRP68 SSBP3 STAT5B SUMO3 SYTL2 TBC1D1 TBC1D16 TIGIT TMC8 TMPRSS4 TOX TRIM2 TRIM27 TSHR TTC39C VANGL1 VOPP1 XIRP1 YWHAZ

Column: Table_1.DOCX-3-Gene
Caption: The clinical and demographic information of the patients and healthy subjects is summarized in **Supplementary Table 1**  Click here for additional data file
Genes (34): AHRR ARHGEF11 BST2 DPEP2 EIF2AK2 GGT1 HLA-F IFI27 IFI44L IFIT3 IFITM1 IRF7 JADE2 KIF6 LY6E MX1 NAP1L4 NCDN NLRC5 NPTN P2RX4 PGLS PHRF1 RABGAP1L SCARB1 SHFL SKP2 SLC9A1 SNX29 TAP2 TMOD3 TNK2 ZBTB2 ZHX2
